Gene lists read by software from the paper's tables and supplementary files (Rummagene). Names were converted to human gene symbols, whatever the organism studied; row order is not kept.

Genes (1042): A4GALT, ABHD5, ABI2, ABI3, ABLIM1, ACADM, ACAP1, ACSBG1, ACSL1, ACTG1, ADA, ADA2, ADAM28, ADD2, ADGRE5, ADGRG1, ADH5, ADISSP, ADPRM, ADRM1, AFF3, AGTRAP, AHNAK, AHSP, AK1, AK2, AKR1A1, AKR7A2, ALAS2, ALDOA, ALOX5, ALOX5AP, AMD1, ANAPC11, ANAPC5, ANGPT1, ANK1, ANKRD10, ANKRD28, ANXA1, ANXA2, ANXA5, AOAH, AP1S2, AP2S1, APEX1, APLP2, APOBEC3A, APOC1, APP, APPL1, AQP3, ARAP1, AREG, ARF4, ARF6, ARGLU1, ARHGAP15, ARHGAP22, ARHGAP25, ARHGDIB, ARHGEF10L, ARHGEF6, ARL6IP4, ARMH1, ARPC1B, ARPC4, ARPC5, ARRB2, ASAH1, ASAP1, ASGR1, ASGR2, ATF5, ATG3, ATP1B2, ATP2A3, ATP2C1, ATP5F1E, ATP5MF, ATP5MJ, ATP6V0B, ATP6V0C, ATP6V0D1, ATP6V0E1, ATP6V1B2, ATP8B4, ATRX, ATXN10, ATXN7L3B, AURKAIP1, BBX, BCAT1, BCL11A, BCL2A1, BCL6, BEX3, BEX4, BIN1, BLOC1S1, BLVRA, BLVRB, BMI1, BNIP3L, BST2, BTF3, BTG1, BZW2, C12orf75, C19orf38, C1QTNF4, C1orf162, C3AR1, C5AR1, C9orf72, CA1, CA2, CALCRL, CALHM2, CALM1, CALR, CAPG, CAPN2, CAPNS1, CARD16, CASP1, CAST, CAVIN1, CAVIN2, CBFA2T3, CCL3, CCNB1IP1, CCNB2, CCND2, CCND3, CCNI, CCR1, CCR2, CD14, CD163, CD164, CD1D, CD200, CD300C, CD300E, CD34, CD36, CD37, CD4, CD48, CD55, CD68, CD69, CD74, CD82, CD86, CDA, CDC20, CDC42, CDCA7, CDCA7L, CDK6, CDKN1A, CDKN2D, CEBPB, CEBPD, CELF2, CEP68, CFD, CFL1, CFP, CHCHD3, CHD1L, CHD9, CHRFAM7A, CHST11, CIMAP1B, CIRBP, CITED2, CKB, CKS2, CLEC10A, CLEC12A, CLEC7A, CLNS1A, CLTC, CMTM3, CNIH4, CNN2, CNST, CNTRL, COMMD3, COMMD6, COMMD7, COPE, COPS9, CORO1A, COTL1, COX7B, CPA3, CPEB4, CPNE1, CPOX, CPPED1, CPSF6, CPVL, CPXM1, CRIP1, CSF3R, CST3, CSTA, CSTB, CTSB, CTSD, CTSG, CTSH, CTSL, CTSS, CTSW, CTSZ, CX3CR1, CXCL8, CYBA, CYBB, CYTL1, DARS1, DBI, DCAF7, DCTPP1, DDAH2, DDIT4, DDX17, DENND10, DENR, DMTN, DMXL2, DNAJA4, DNAJC1, DNMT3A, DNMT3B, DOK2, DPYSL2, DUSP1, DUT, DYNLT5, EAF2, EBPL, EEF1A1, EEF1B2, EEF1G, EEF2, EFHD2, EFNA1, EGFL7, EGR2, EHBP1L1, EHD2, EID1, EIF1, EIF3E, EIF3L, EIF4B, ELF1, ELMO1, ELOB, ELOC, ELOVL1, EMP3, ENO1, EPB42, EPOR, ERG, ERGIC1, ERMAP, ERMP1, ESYT1, ETS2, EVI2B, EVL, EXOSC5, FABP5, FAM178B, FAM216A, FAM219B, FANCL, FBL, FBXL5, FCER1A, FCER1G, FCGR1A, FCGR2A, FCGRT, FCHSD2, FCN1, FECH, FGFR1OP2, FGL2, FGR, FHL1, FHL3, FKBP4, FLI1, FLNA, FLT3, FMNL1, FN3K, FNBP1, FOLR3, FOS, FOSB, FOSL2, FOXP1, FPR1, FRMD4B, FSCN1, FTH1, FTL, FXYD6, FYB1, GABARAP, GADD45B, GAMT, GAPT, GAS7, GASK1B, GATA1, GATA2, GBP4, GCH1, GCSAML, GLIPR2, GLRX, GNA15, GNAI1, GNAI2, GNB2, GNB5, GNG11, GNG5, GNPTAB, GNS, GPAT3, GPBAR1, GPCPD1, GPR183, GPR65, GPX1, GPX4, GPX7, GRB2, GRINA, GRN, GSN, GSTP1, GTF3A, GUCY1A1, GUK1, GYPA, GYPB, GYPE, H2AC6, HACD1, HADH, HAGH, HBA1, HBA2, HBB, HBD, HBEGF, HBM, HBQ1, HCK, HCST, HDAC1, HELLS, HERC2, HERPUD1, HES6, HEXA, HHEX, HIGD1A, HINT1, HK1, HK3, HLA-B, HLA-C, HLA-DPA1, HLA-DPB1, HLA-DQB1, HLA-DRA, HMBS, HMGA1, HMGB2, HMGN1, HMGN2, HMGN3, HMOX1, HNRNPA1, HNRNPDL, HOPX, HOXA7, HOXA9, HPGD, HRH2, HSD17B11, HSD17B12, HSH2D, HSP90AB1, HSPB1, HSPG2, ICAM3, ID2, IDS, IER2, IER3, IFI30, IFI6, IFIT1, IFITM2, IFITM3, IFNGR1, IFT25, IGF2BP2, IGFBP7, IGLL1, IGSF6, IL10, IL10RA, IL17RA, IL18, IL1RN, IL32, IL3RA, IL7R, IMPDH2, INKA1, INPP4B, INPP5D, IQGAP1, IRF7, ISG15, ISYNA1, ITGA4, ITGA6, ITGAM, ITGB2, ITM2A, ITM2C, JUNB, JUND, JUP, KAT6B, KCNAB2, KCNH2, KCNK17, KCTD12, KDM5B, KDSR, KHDRBS1, KIT, KLF1, KLF2, KLF3, KLF4, KPNB1, KRT18, KRT8, LAMTOR4, LAPTM4B, LDHA, LDHB, LGALS1, LGALS2, LGALS3, LGALS3BP, LILRA5, LILRA6, LILRB1, LILRB2, LILRB3, LILRB4, LIMS1, LIPA, LITAF, LMAN1, LMNA, LMO4, LPCAT2, LPIN1, LRBA, LRP1, LRRC25, LRRC70, LSM2, LSM7, LST1, LTA4H, LTC4S, LUC7L3, LY86, LY96, LYAR, LYST, LYZ, MACF1, MACROH2A1, MAFB, MAGED1, MAGED2, MAL, MAMDC2, MAP2K3, MAP3K1, MAP7, MAPRE2, MARCKSL1, MAST4, MATK, MAX, MBOAT2, MBOAT7, MCEMP1, MCL1, MCM3, MDK, MEAF6, MEF2C, MEGF6, MEGF9, MEIS1, MEST, METTL26, METTL9, MFAP2, MGST3, MICOS10, MIF, MIIP, MIMS2, MKNK2, MLC1, MLEC, MME, MMRN1, MNDA, MPEG1, MPG, MPIG6B, MPO, MRPL16, MRPL20, MRPL52, MRPL57, MS4A3, MS4A6A, MS4A7, MSH6, MSI2, MSRB1, MSRB3, MT1E, MT1X, MT2A, MTF2, MTG1, MTHFD2, MTSS1, MTX1, MX2, MXD1, MYB, MYC, MYL4, MYL6, MYL6B, MYO1F, MZB1, MZT2A, N4BP2L2, NAAA, NADK, NAGK, NAIP, NAMPT, NAP1L1, NASP, NBDY, NBEAL1, NCF1, NCF2, NCOA7, NDUFB1, NDUFB9, NDUFS6, NET1, NFAM1, NFATC2, NFIA, NFKBIA, NHLRC3, NHP2, NIBAN1, NIBAN2, NICOL1, NINJ1, NIT2, NME2, NMU, NONO, NOP10, NOP53, NPC2, NPDC1, NPM1, NPM2, NPR3, NPW, NR4A1, NR6A1, NREP, NRIP1, NRXN2, NUCB2, NUCKS1, NUCLEOLIN, NUDT4, NUDT5, NUMB, NUP214, NYNRIN, OAS1, OASL, OAT, OAZ1, OCIAD2, ODF2L, OFD1, OGFRL1, OGT, OSBP2, OSBPL9, OSCAR, OSGEP, OSM, OTULINL, P2RX1, P2RY13, P2RY8, PADI4, PARP1, PAWR, PBXIP1, PCBP1, PCMTD1, PDE7A, PDLIM1, PEBP1, PELI1, PET100, PFDN5, PFKP, PGAM1, PGD, PGM1, PHACTR1, PHB1, PHF3, PHGDH, PICALM, PIGM, PILRA, PKLR, PLAGL1, PLAUR, PLBD1, PLD4, PLEC, PLEKHA5, PLIN2, PLP2, PLXDC2, PNISR, PNN, POLD4, POLE, POLE4, POLR2L, POMP, POU2F2, PPM1F, PPP1R15A, PRC1, PRDX1, PRELID1, PRG2, PRKACB, PROM1, PRSS2, PRSS21, PRSS57, PSAP, PSIP1, PSMA7, PSMB3, PSMB6, PSMD9, PSTPIP1, PTAFR, PTCH2, PTP4A2, PTPN6, PTPN7, PTPRCAP, PTPRE, PXDN, PXN, PYCARD, QTGAL, RAB11FIP1, RAB27B, RAB31, RAB37, RAB5IF, RAC1, RAC2, RACK1, RAMP1, RARA, RASSF1, RASSF4, RBBP4, RBBP7, RBM47, RBMS1, RBMX, RBPJ, RBPMS, RBX1, RCBTB2, RCC1, RCN1, RCN2, RCSD1, REEP5, RERE, RETN, REXO2, RFESD, RGCC, RGP1, RGS2, RHAG, RHCE, RHD, RHEX, RHOB, RHOG, RHOH, RIPOR2, RNASE1, RNASE2, RNASE6, RNASEK, RNF168, RNF220, RNH1, ROBO3, RPAP2, RPL10, RPL10A, RPL11, RPL12, RPL13, RPL13A, RPL14, RPL15, RPL17, RPL18, RPL18A, RPL19, RPL22, RPL23A, RPL26, RPL27A, RPL28, RPL29, RPL3, RPL30, RPL31, RPL32, RPL34, RPL35, RPL35A, RPL36, RPL36A, RPL36AL, RPL37, RPL39, RPL4, RPL5, RPL6, RPL7A, RPL9, RPLP0, RPLP1, RPS10, RPS12, RPS14, RPS15A, RPS18, RPS19, RPS2, RPS21, RPS23, RPS24, RPS25, RPS27, RPS27A, RPS28, RPS29, RPS3, RPS3A, RPS4X, RPS5, RPS6, RPS7, RPS8, RPSA, RRM2, RRP1B, RSRP1, RUFY1, RUNX1, RXRA, S100A10, S100A11, S100A12, S100A4, S100A6, S100A8, S100A9, S100Z, SAMHD1, SAMSN1, SAT1, SATB1, SCAF11, SCARF1, SCCPDH, SCHIP1, SCMH1, SCPEP1, SDCBP, SDCCAG8, SEC61B, SEC61G, SECTM1, SELENBP1, SELENOH, SELENOP, SELPLG, SEPTIN11, SEPTIN6, SERF2, SERPINA1, SERPINB1, SERPING1, SET, SETBP1, SGK1, SH3BGRL3, SH3BP2, SH3BP5, SIGLEC1, SIGLEC9, SIRPA, SIRPB1, SLC11A1, SLC16A3, SLC17A9, SLC18A2, SLC24A4, SLC25A36, SLC25A37, SLC2A3, SLC2A5, SLC31A1, SLC31A2, SLC38A1, SLC39A10, SLC43A2, SLC4A1, SLC7A7, SLIRP, SMAP2, SMARCA2, SMARCC1, SMC4, SMIM1, SMIM24, SMYD3, SNRPN, SOD2, SORBS3, SORL1, SOX4, SPARC, SPI1, SPINK2, SPINT2, SPN, SPNS3, SPON1, SPTA1, SPTB, SPTBN1, SRGN, SRSF10, SRSF11, SSBP2, ST13, ST6GALNAC4, STAB1, STK26, STMN1, STX10, STX11, STX17, STXBP2, SYNGR2, SYPL1, SYTL1, TAF15, TAF1D, TAOK3, TCEAL3, TCEAL4, TCEAL9, TCF4, TCIRG1, TEC, TESC, TESPA1, TEX30, TFDP1, TFDP2, TFPI, THEM4, THEMIS2, TIA1, TIMP1, TIMP2, TKT, TLCD4, TLR2, TLR4, TM4SF1, TM7SF3, TMED10, TMEM123, TMEM14C, TMEM156, TMEM167A, TMEM220, TMEM35B, TMIGD2, TMSB10, TMSB4X, TNFAIP2, TNFRSF10C, TNFRSF14, TNFRSF18, TNFRSF1B, TNFRSF4, TNFSF10, TNFSF13B, TNNT1, TOLLIP, TOM1, TOX, TPM4, TPPP3, TPSAB1, TPSB2, TPT1, TRAF5, TRAPPC5, TRAPPC6A, TREM1, TRIB1, TSC22D1, TSPAN14, TSPAN17, TSPAN2, TSPAN3, TSPAN32, TSPO, TSTD1, TTC14, TTC3, TUBA1A, TUBA1B, TUBA4A, TUBB, TUBB2A, TUT4, TYMP, TYROBP, UBAC1, UBC, UBE2D1, UBE2E1, UBXN11, UCP2, UPF2, UQCR11, UROD, USP11, VASP, VCAN, VIM, VNN1, VSIR, WARS1, XBP1, ZAP70, ZBED11, ZDHHC1, ZEB1, ZEB2, ZFAND5, ZFP36, ZFP36L1, ZFP36L2, ZNF22, ZNF292, ZNF302, ZNF428, ZNF521, ZNRF1, ZRANB2, ZZZ3
Column: 41467_2019_11591_MOESM7_ESM.xlsx-f_CEBPA_DEGs-Gene
Caption: protein synthesis requirements of rapidly proliferating cells (Fig. 7f, Supplementary Table 4, Supplementary Data **5f**)  Supplementary Data 5

Genes (126): ACTB, ACY3, AHR, ALOX5AP, AURKB, AZU1, BEST1, BIRC5, BLNK, C1QA, C5AR1, CALM2, CCDC50, CD36, CD3E, CD74, CD79A, CDC20, CENPF, CFD, CLEC10A, CRIP1, CRIP2, CST7, CTSG, CXCL8, DERL3, DNAJB1, DNTT, DUSP1, DUSP6, EEF1A1, ELANE, EMP1, EMP3, ETS1, EZR, FCER1A, FCER1G, FCGR2B, FOS, FOSB, FTH1, FTL, GAPDH, GLIPR1, GZMB, H1-2, H1-4, H2AZ1, H3-3B, H4C3, HLA-DPA1, HLA-DPB1, HLA-DQA1, HLA-DRA, HMMR, HSP90AA1, HSPA1A, HSPA1B, IER2, IFITM2, IGFBP2, IGLL1, IL1B, IL32, IRF7, JCHAIN, JUN, KLF6, LCK, LGALS1, LMNA, LTB, LY6E, MCM4, MCM7, MEF2C, MKI67, MPO, MS4A1, MS4A6A, MT-ND6, MZB1, NFKBIA, NIBAN3, NKG7, NUSAP1, PCLAF, PCNA, PKIB, PLK1, PRSS57, PRTN3, PTCRA, RGCC, RNASE2, RPLP0, RRM2, RUBCNL, S100A12, S100A4, S100A8, S100A9, S100B, SERPINF1, SMPD3, SOX4, SPINK2, SRGN, TCF7L2, TK1, TNFAIP3, TOP2A, TPPP3, TPSAB1, TROAP, TSC22D3, TUBA1B, TYMS, UBE2C, UGCG, UHRF1, VCAN, VIM, ZEB2
Column: 41467_2019_11591_MOESM6_ESM.xlsx-508084-Gene
Caption: PRTN3, mitochondrial genes, and ribosomal genes (Fig. 2a, b; Supplementary Fig. 2–5, Supplementary Data **4**)  Supplementary Data 4

Genes (119): ALDH1A1, APP, AURKB, B2M, BACH2, BANK1, BIRC5, BLK, CAMK4, CCL1, CCL3, CCNB2, CD34, CD36, CD3D, CD3E, CD48, CD52, CD79A, CD9, CDC20, CDKN1C, CENPF, CLIC3, CMC1, CNRIP1, CRHBP, CRIP2, CSF2RB, CYBB, CYTL1, DNAJB1, DUSP2, EGFL7, FCER1A, FCER2, FCGR3A, FCN1, FCRL5, FKBP11, FOS, GATA1, GNLY, GZMA, GZMH, GZMK, HBA2, HBB, HBD, HDC, HLA-DQA1, HLA-DQA2, HLA-DQB1, HLA-DRA, HLA-DRB1, HMMR, HSPA1A, IFI30, IL32, IL7R, INPP4B, JUN, KLF1, KLF4, KLRB1, KLRC2, KLRC3, KLRD1, KLRF1, LEF1, LGALS2, LGALS3, LILRA5, LMNA, LOC102724971, LTB, LYZ, MAL, MAMDC2, MKI67, MLLT3, MS4A1, MZB1, NELL2, NIBAN3, POU2AF1, PRTN3, PTCH2, PTTG1, RAB27B, RGCC, RGS1, RHAG, RPS23, RPS24, S100A12, S100A8, S100A9, SERPINA1, SERTAD1, SH2D1B, SOCS2, SPINT2, STXBP6, TCF7, TCL1A, TMIGD2, TNFRSF17, TOP2A, TPSAB1, TPSB2, TPSD1, TXK, UBE2C, VCAN, VIM, XCL1, XCL2, ZNF385D
Column: 41467_2019_11591_MOESM6_ESM.xlsx-548327-Gene
Caption: PRTN3, mitochondrial genes, and ribosomal genes (Fig. 2a, b; Supplementary Fig. 2–5, Supplementary Data **4**)  Supplementary Data 4

Genes (128): ACTB, APP, AQP3, AZU1, B2M, BANK1, BTG2, C1R, CA2, CCL4, CCL5, CD24, CD34, CD36, CD3D, CD3E, CD69, CD74, CD79A, CD9, CFD, CNRIP1, CRIP1, CRIP2, CST7, CTSG, DDIT4, DERL3, DUSP1, ELANE, F13A1, FCER1A, FCN1, FGL2, FKBP11, FOS, FOSB, FTH1, GAS2, GATA1, GIMAP4, GNLY, GP9, GZMB, H2AC17, H2BC15, H3C10, HBA1, HBA2, HBD, HBQ1, HLA-DQA1, HLA-DQA2, HLA-DQB1, HLA-DRB1, HLA-DRB5, IER2, IER3, IFI30, IFITM3, IGFBP7, IGLL1, IL32, IL7R, ITGAM, JAML, JUN, JUNB, KLF6, KLRD1, LAT, LCK, LEPR, LGALS1, LMNA, LTBP1, LYZ, MARCKSL1, MEST, MLLT3, MNDA, MPIG6B, MPO, MS4A1, MS4A7, MT-CO1, MT-CO3, MT-CYB, MT-ND3, MT-ND4L, MYBL2, NKG7, OSM, PCLAF, PCOLCE, PFN1, PRTN3, PTGDS, RHAG, RHEX, RNASE2, RPL13, RPL18A, RPL39, RPLP0, RPS12, RPS18, RRM2, RXFP1, S100A11, S100A4, S100A8, S100A9, SERPINA1, SERPINF1, SH3BGRL3, SLC40A1, SOX4, TIMP3, TK1, TMSB10, TMSB4X, TSC22D3, TUBB1, TYMS, UBE2C, UHRF1, VIM
Column: 41467_2019_11591_MOESM6_ESM.xlsx-721214-Gene
Caption: PRTN3, mitochondrial genes, and ribosomal genes (Fig. 2a, b; Supplementary Fig. 2–5, Supplementary Data **4**)  Supplementary Data 4

Genes (142): ACY3, ALOX5AP, ASPM, AZU1, BIRC5, BPI, CCL3, CCL3L3, CCL5, CCNB1, CD177, CD1C, CD1E, CD24, CD247, CD3D, CD3E, CD74, CD79A, CD83, CDA, CDC20, CDK1, CDT1, CEACAM1, CEACAM6, CENPM, CKB, CLEC9A, CPA3, CRIP1, CRIP2, CTSG, CXCL2, CYP27A1, CYTL1, DERL3, DHRS9, DLK1, DNTT, EGR1, ELANE, EMP1, FCER1A, FCER1G, FGFBP2, FKBP11, FOS, FOSB, FXYD7, GATA2, GNLY, GZMA, GZMB, GZMH, GZMM, H4C3, HBB, HBD, HDC, HLA-DPA1, HLA-DPB1, HLA-DQA1, HLA-DQB1, HLA-DRA, HLA-DRB1, HMMR, HPGD, HPGDS, IER2, IFI44L, IFI6, IFIT1, IFIT2, IFIT3, IFITM1, IGLL5, IL32, IL7R, ISG15, JCHAIN, JUN, KLF1, KLRD1, KLRF1, LCK, LCN2, LMNA, LST1, LTB, LYZ, MARCKS, MARCO, MCEMP1, MKI67, MPO, MS4A1, MS4A3, MS4A7, MX1, MYC, NCF1, NUSAP1, OAS3, OASL, PADI4, PCLAF, PGLYRP1, PLK1, POU2AF1, PRDX2, PRF1, PTCH2, RASD1, RGCC, RPLP0, RPS3, RRM2, S100A11, S100A12, S100A4, S100A6, S100P, SAT1, SIGLEC1, SLC45A3, SLPI, SPINK2, TK1, TMSB4X, TNFRSF17, TOP2A, TPSAB1, TPSB2, TPSD1, TSPOAP1, TUBA1B, TYMS, TYROBP, UBE2C, UHRF1, ZAP70
Column: 41467_2019_11591_MOESM6_ESM.xlsx-782328-Gene
Caption: PRTN3, mitochondrial genes, and ribosomal genes (Fig. 2a, b; Supplementary Fig. 2–5, Supplementary Data **4**)  Supplementary Data 4

Genes (122): ADGRG1, ADTRP, AHSP, AKR1C3, ALAS2, ANGPT1, APOBEC3A, ARG2, ASPM, ATF5, AZU1, BANK1, CA1, CALCRL, CCL4, CCL5, CCNB2, CCR6, CD1C, CD248, CD300E, CD79A, CD8A, CD8B, CDC20, CEBPD, CFAP161, CHST2, CKS2, CLEC10A, CSF2RB, CST3, CST7, CTSG, CYTL1, DDIT3, DEPP1, DERL3, DUSP1, EPB42, ERFE, FAM178B, FCER1A, FCER1G, FCER2, FCGR3A, FCN1, FGFBP2, FOS, FOXP3, GATA2, GNLY, GZMA, GZMB, GZMK, H4C3, HBA1, HBD, HLA-DQA1, HLA-DQB1, HLA-DRA, HMBS, IER2, IGLL1, IL2RA, IL7R, IRF8, JCHAIN, JUN, JUNB, KLC3, KLRD1, KLRF1, LMNA, LYZ, MCEMP1, MKI67, MNDA, MPO, MS4A1, MS4A3, MS4A6A, MYOM2, MZB1, NFKBIA, NIBAN3, NKG7, NMU, NPW, NUSAP1, PADI4, PCLAF, PCSK1N, PKLR, PLD4, PLK1, PPP1R14A, PRTN3, RETN, RNASE2, S100A4, S100A8, S100A9, S100B, SELENBP1, SERPINA1, SERTAD1, SLC25A37, SLC4A1, SLC7A11, SPINK2, TNFAIP3, TNFRSF4, TOP2A, TOR1AIP2, TPPP3, TPSAB1, TPSB2, TPSD1, TRIB3, TUBA1B, TYMS
Column: 41467_2019_11591_MOESM6_ESM.xlsx-809653-Gene
Caption: PRTN3, mitochondrial genes, and ribosomal genes (Fig. 2a, b; Supplementary Fig. 2–5, Supplementary Data **4**)  Supplementary Data 4

Genes (157): ADGRE5, AHSP, ALAS2, ALOX5AP, ANKLE1, ANKRD9, ANXA1, ANXA2, APOC1, AQP1, ARG1, AURKB, AVP, AZU1, BLNK, C1QA, CA1, CA2, CCL4, CCL5, CCNB1, CD1C, CD2, CD247, CD3D, CD3E, CD3G, CD52, CD7, CD74, CDCA8, CENPM, CLC, CLEC4C, CLIC3, CNRIP1, CPA3, CRHBP, CRIP1, CRIP2, CSF2RB, CST7, CTSG, DLK1, DMTN, DNASE1L3, DUSP1, DUT, ENHO, FAM178B, FCER1A, FCER1G, FCN1, FGR, FOSB, GATA2, GIMAP4, GTSE1, GYPA, GYPE, GZMA, GZMH, GZMK, H1-2, H2AX, H2AZ1, H4C3, HBA2, HBB, HBD, HBM, HDC, HLA-DPA1, HLA-DPB1, HLA-DQA1, HLA-DQB1, HLA-DRA, HLA-DRB1, HLA-DRB5, HMGB2, HMGN2, HPGDS, IFI44L, IFI6, IFIT1, IFIT1B, IFIT2, IFIT3, IGLL1, IL32, IL7R, ISG15, ITGA2B, JUN, KLF1, KLRD1, LEF1, LGALS1, LILRA4, LMNA, LYZ, MCEMP1, MNDA, MPO, MS4A3, MS4A6A, MT-CO1, MT-ND3, MX1, NIBAN3, NKG7, NMU, NPW, NUSAP1, OAS1, PCDH9, PCLAF, PLD4, PPP1R15A, PRF1, PRG2, PRTN3, PTGDR, PTPRS, PTTG1, RHAG, RHEX, RRM2, S100A10, S100A8, S100A9, SELL, SLAMF7, SLC2A3, SLC4A1, SLC6A9, SOCS2, SPIB, TK1, TMCC2, TNS1, TOP2A, TPM2, TPPP3, TPSAB1, TPSB2, TPSD1, TRIM58, TSPAN2, TSPO2, TUBB, TYMS, TYROBP, UGCG, VIM, XCL2, ZNF385D
Column: 41467_2019_11591_MOESM6_ESM.xlsx-809653_Circled_AML_cells_only-Gene
Caption: PRTN3, mitochondrial genes, and ribosomal genes (Fig. 2a, b; Supplementary Fig. 2–5, Supplementary Data **4**)  Supplementary Data 4

Paper: PMC6694122 (part 2 of 2)
